Paper: PMC7177155
Source: Rummagene, which extracts columns of genes from supplementary tables. Genes are given as human symbols even where the study used another organism, and not in the table's order.

Column: mmc2.xlsx-S1-a-Unnamed_18
Caption: three expected vector-genome integration events were accurately identified with significantly high sequence count numbers (**Data S2**)  Data S2. Detail of S1 Data Analysis Output
Genes (11): BTG3, CBX5, ICE1, INSR, MRPS28, PCNX2, SEC14L1, SSBP2, TEX2, VPS13A, VPS37A
